Paper: PMC7482800
Source: Rummagene, which extracts columns of genes from supplementary tables. Genes are given as human symbols even where the study used another organism, and not in the table's order.

Column: thnov10p10606s2.xls-Table_S4-Unnamed_3
Caption: Supplementary tables 2-5  Click here for additional data file
Genes (1611): ZKSCAN4, HIF1A, MYH1, ADGRL2, ZYX, ETV4, HEATR6, ASGR1, NOSTRIN, ABCB4, XRRA1, ZDHHC14, BLTP2, RNF183, OC90, SUN1, RAPGEF2, REG3A, DOCK4, GRID1, DCP1B, SYT16, KIF21A, NPAP1, TMEM63C, PMFBP1, ADGRF1, SLCO6A1, SPTBN2, KIF27, ZWINT, FHOD3, NAV2, ARMCX6, PARD3B, CFDP1, COL18A1, ACSL1, ZHX1, GIMAP4, ZIM3, RNF113A, ACSL4, DGKB, PARP10, SMYD3, MAPKAPK3, ZC3HC1, SHANK3, EBF3, HMGXB3, SPATA20, GTF2IRD1, OR2M5, OR10H3, KLHDC7A, DDI1, CROCC, SLC35E1, ZNF507, MYH14, BRAT1, PCDHGA5, GPER1, OR4C15, OR8B8, MSH4, PXDNL, ARL1, TRPV1, CELSR2, GXYLT1, DMBT1, DARS2, RALGDS, SP2, TRPV6, SLC25A19, EPX, ADAMTS20, SH2D4A, SNED1, CTDSP2, CERCAM, PEX12, FAT2, PXMP2, EYS, EDAR, GEN1, BIN2, HMG20B, NSUN5, DRD2, CLMN, COL11A1, TRIM63, CACNB1, FLT4, NSD1, ZNF761, DPPA4, GRIA2, HIVEP2, PTPRF, ZAN, SAMD11, UHRF2, KCNH2, ZNF831, PLAGL1, OIT3, SPEN, ZNF546, XCR1, SERPINI2, NEDD9, RPL5, ABR, HIPK3, UNC80, ALOX15, DGKD, SLC6A18, FCRL2, FAM227B, NOTCH2, DNM3, AKAP12, BUB1B, PCDH10, CA3, STOX1, PAX4, PTPRC, FBXW2, SLC44A5, AMT, MAZ, LMX1A, IFFO2, MUC12, NXPE3, TENT5A, NEK11, FAXDC2, WSCD2, BAZ1A, CFH, CLGN, PREX2, ACADSB, PC, TERF2, LTN1, ZNF521, ATP13A1, GALNT5, KEL, PLXNA2, ELMO3, ADGRV1, FARS2, AKIRIN2, DRC7, NPAT, RHOH, PLSCR4, FRMPD4, LTF, NNAT, KLHL18, NRAP, CYSLTR1, NPEPL1, CNOT3, PDZRN4, TRIM58, DLG1, SLC35F1, STXBP3, ZNF7, GIT1, DDX60, THSD7A, GBF1, DDX20, ATRX, CDKN2A, CHD3, SERPINB13, ZNF609, TMEM102, SWT1, CYTH4, CCDC8, ATP6V0A2, HCN4, PTPRB, KIAA2013, RPS6KA1, MAGEL2, FAM110B, TDRD6, MED23, TEN1, SEMA4B, MYO1A, SLC30A5, TP53, CALU, NID1, AFAP1L1, ADGRF4, OR2B11, SLF1, TTC7A, RBMS3, SDK1, DIDO1, ATP11A, ERBB4, MARK4, PLCB2, CYFIP1, TUFM, MKI67, CFAP157, DAPK1, KY, TMC1, BAZ1B, CCER1, RASIP1, ZNF91, DDX49, POU3F2, AKAP8L, TVP23A, AR, SLCO5A1, PKD1L3, SPAG17, ZFAT, CEP89, HPCA, KALRN, SLFNL1, CCDC175, PCDH11X, OR8J3, ITGB1, PKHD1, MFSD2B, TRIM29, SLC15A5, MS4A5, PRDM2, ZBTB41, DAW1, CYP1A1, PSAPL1, KCNA6, ABCB8, VPS13C, PTPN9, SLC39A5, TTC3, RRAGA, MAGEB2, NEK1, SOCS2, MGLL, TM7SF3, WARS2, LARS2, SLC16A5, CDH19, ZNF544, HERC2, MORC2, PGBD2, PABPC5, CENPE, ZNF208, CATSPER1, DCHS1, GFI1B, PHKG2, SLC12A1, ZFHX2, ADAMTS3, ITM2A, POLR1A, PIDD1, DDX19B, MAP3K9, CAPN15, OAZ1, TRNT1, SATL1, SAXO6, MRPL43, GATAD1, GPAM, CTNNA3, TAX1BP1, BNIP5, LIG1, SETMAR, SPTBN4, FSTL5, WNT3A, SLC22A23, CYP4A11, ERICH3, DNAH6, RPL19, OSMR, ACTR3C, KNL1, KIF2B, RRBP1, CEBPZ, ZYG11B, ZFP2, LIAT1, FOXD4L5, KRT76, USP35, EVPL, PEG3, GUK1, LONRF2, ALDH3B1, MCMDC2, OR8S1, TRIM62, DOCK3, OR6T1, UNC5C, PISD, BRINP3, BPIFB6, PYGL, SNTG2, MYBL2, ZNF462, DNAH17, NUP214, FBXO15, CYP2C19, DSP, CFL2, BMP4, ARHGAP21, RNF2, NDST2, PCDH1, OTOP3, C6orf118, GGT5, STAB2, PLEKHH3, RHOC, SPDYE1, IL4I1, RASGRF1, ANKRD52, ZNF28, DPYSL2, TMC4, CLDN8, EP300, GPR32, FOXK2, LAMC2, HTR6, ARHGEF6, ENTPD7, DNHD1, PRB3, CSPG4, FNDC4, PSMD2, ENTPD6, SEMA3D, FAM120C, TAAR1, MBD6, GPT, ADGRB2, SH3BP4, SERPINA4, POTEC, HS1BP3, CFAP65, UNC13C, OR2K2, GSDMA, RP2, TNPO2, LRFN5, ANKRD44, NFIL3, ZNF746, ZNF804B, RPAP1, PPP1R26, USP15, ZNF451, CHRNA5, ARVCF, POU3F3, ZSCAN20, RERG, OVGP1, OR7E24, PPIP5K2, CARMIL1, VPS13A, ATP2B4, COL17A1, FGFR2, DOCK1, AVPR2, RTKN2, GATD3, SPATA31E1, KRT8, DSE, CLPB, XIRP1, CCDC86, TTC28, NETO1, TMPRSS11A, NOX5, CNTRL, PCDHB9, PCDHGA2, PDS5A, PCDHB7, NEDD1, CEP350, FLNC, CCDC30, SLC22A1, OR5A1, VIT, CHERP, RNF167, HYAL1, ZNF891, FRYL, EEF1G, ASXL3, TRPV4, ZSCAN1, ALPG, COL4A1, SPATA21, CNOT12, CDHR2, LSM14A, CUX1, PPP1R16B, ASIC3, PRF1, POF1B, FRY, DGKI, SMTNL1, WNT11, CA2, OR10V1, FAM114A1, HACD4, TUFT1, KIF18A, MYO10, DNTTIP1, RSAD1, FUT2, ELF3, GPRASP3, CILP, TCAF2, STARD3, HIRA, PCDHB2, DIS3L2, MRPS5, RBMXL3, CDH10, SLC22A13, CERKL, ZNF551, OR2T8, GALNT7, PAPLN, POR, GPS2, NLRP5, DZIP1, CUL9, ADORA3, GIMAP6, THBS2, UVSSA, SERPINA6, KCNA4, NCOA5, KRTAP10-10, LRP6, LSS, RSPO3, PLCB1, ZNF572, THAP9, SPINT4, SORL1, ATP11C, TRIM49, ITPKB, BPNT2, JMJD1C, NFE2L3, SPATA16, CAPN5, BRMS1L, CLCA2, SSR4, CDH5, LAMC3, NAA16, FREM2, COL9A1, CYLC1, SLC5A3, SLC4A4, PTPRE, PTPRM, CIC, ASXL2, KEAP1, NIPBL, P2RY1, PAQR7, CRACD, ADAM20, PCDH11Y, GGA1, EML5, LRIT1, POLN, PCDH20, SACK1H, SUPT20H, OR6C68, NRN1L, TACC3, GNB1, POU2F1, ST18, VCAN, COG8, TJP2, NIPSNAP2, FCGBP, OTUD7A, DPYD, ZNF710, ALG13, ESCO2, GPR173, C5, ATG9A, GMIP, SMARCC2, CDH12, NBAS, ACAN, PCARE, ADCK5, CPA1, ZNF808, GLE1, EPHA2, TBCK, AMY2B, NECTIN1, RRN3, AGAP1, GALE, KIT, VSIG8, PAFAH2, NDC1, DEFB116, APLP2, KDM3A, SCUBE1, KCP, HEG1, SYNE1, STXBP1, SAXO1, AGXT, AFF2, ICAM2, TASL, PTHLH, OR10G8, PREPL, TBL1XR1, PSD4, C2CD2L, SLC8A1, HEATR5A, HOXB5, PTPRH, WASHC5, THSD4, HNRNPDL, GSTT1, ANO7, OSR2, RSPO1, CPT1B, HTATSF1, ZMAT4, PBX4, TRDN, DLG5, EEIG1, BRCA2, OR1D5, ATXN7L1, FRMPD3, ZNF852, CRYM, IMPG2, MPO, GARIN1A, MYO1E, KAT2B, PLCG1, ING1, NFU1, ZFHX3, CDHR3, GPR39, PDIA5, ALDH4A1, MAMDC2, GMPR, GGT1, OR2T33, IGF1, DPP3, FANCF, PIK3R1, CYP2F1, CCNO, SEZ6L2, SPAM1, TPP1, PLCL1, MAGI2, NAV1, MICALL1, CNOT1, TNS4, NCOR1, TRAF5, SDHB, OR52I1, CMYA5, CABP1, CHST11, EPHA10, SLC22A7, UNC5A, MYO9A, AGO4, NDUFV2, GDPD5, PTBP1, C6orf120, DEFB119, OR5B2, CFAP91, SLC8A3, OR14C36, CHPF2, MMP26, CHST12, PIAS2, HMCN1, OSBP, ZNF587, HSD17B2, INKA2, KRTAP4-4, SNRNP200, EPHB6, POLE, ANKRD17, EIF5, CCDC88B, GAD2, STXBP5L, TACC2, NGEF, CGN, MAFB, CPA3, MICAL3, ENPP1, TIPE3, CAP1, SHH, OR6C76, OR52B4, ISM1, TENM4, SYNE2, ACIN1, RILPL1, SBF2, UCN3, GOLGA3, ZFYVE21, SHANK1, ELFN2, PDE7B, GLT8D2, SLC17A2, H3C2, LRRC66, LMTK2, ZNF331, HMGA1, FNBP4, MAPKBP1, ZNF580, KIFAP3, INSRR, ZNF770, OSBPL7, KATNB1, NOD1, SELE, BRAF, FLNB, MIEF2, SOCS5, OSBPL5, UNC45A, OBSCN, PDZD4, KRT7, EME1, CLCN2, FAT4, TPMT, PLEKHG3, TMC5, MAGEB17, ARFGEF2, TMEM201, LVRN, COG7, BRF1, NUDCD1, TYMP, OR51M1, CACNA2D1, PINK1, PSTPIP2, EFCAB7, SLK, BATF2, MMACHC, BIVM-ERCC5, SMIM15, KDM6B, MUC4, AGBL3, TBC1D2, PHB2, SYCE1, POM121L2, HMCN2, NKG7, LRRTM3, ATP2C2, DAB2, LRP1B, GABRB1, HOXB2, KCNK9, ATRIP, ZNF813, SLC39A12, ASCC3, SLC44A2, UPF1, STAB1, XPO7, TCP11L2, TRPM3, GATA3, KCNJ15, CHPF, OR5M3, MTG2, ZSCAN4, CFAP47, MCTP1, CPNE4, PKHD1L1, ZNF598, LRP10, PRODH, DGCR2, MYH9, PYGM, MAGEC3, ARHGAP9, TRIM24, SANBR, INSC, CEP128, ZNF529, CPNE9, ZKSCAN8, CRB1, PLXNA4, RNF17, NYNRIN, NEUROD1, MLKL, KIF1A, FBXL19, PTPN5, PTPN11, ADAMTSL3, BCHE, PEX2, CNTNAP5, COL24A1, COQ2, SULF2, ZNF569, RUNDC3A, UCHL5, PHAF1, MBIP, SNRNP35, ZNF347, CLDN12, EHBP1, ZSWIM8, NECAB2, HEATR1, ZNF534, RASA1, CENPB, MC2R, OR56A5, SLC4A3, PCDHA9, PKDREJ, NCAM2, CFAP299, LARP4, DMXL2, PCDHB16, COL7A1, ARMC5, HSPA13, ACTN1, INSR, NLRP7, ARIH2, GAPVD1, SPANXN3, TTC4, LOXHD1, LCE1B, NR4A1, LHCGR, SORCS1, ODAD3, OR4K15, GTPBP1, LIM2, MED24, GULP1, KIF21B, PODNL1, TGM2, SLC44A3, METTL15, FAM47A, EPN3, LUC7L, TNC, OR4K5, ZP2, USP34, TRIP12, FBP2, ZNF662, SACK1G, TRIM28, FIRRM, XPO4, IMPG1, ENO3, POM121, MED12, HSPG2, CDC73, YTHDF3, VPS13B, DISC1, DLGAP1, ZNF471, HBG2, GCN1, LHX9, OTX1, MOCS2, CSMD1, MYH7, IKBKE, CTRC, FRMPD2, GNAS, SATB2, ZNF680, SPEG, DNAH10, FRMD6, MTR, JAG1, ATG101, BTAF1, TSPYL1, ZC2HC1B, AMOT, CAVIN1, FLYWCH1, CARD8, THADA, SARS2, SMURF2, TEX10, SLCO1B1, N4BP2L2, ENDOV, PRKDC, NSD3, DHX30, PPRC1, FARP2, CBX6, ACACB, MAPK3, ELAVL3, NMT2, HPX, ELAPOR1, JSRP1, BMPR1B, GPR20, PRDM9, MLH3, CHD4, OR4N5, TACR3, SLC5A6, ACAA1, DNAJC10, TENM1, OTOR, SPACA7, FURIN, KIF13A, MINK1, TMPRSS5, COPA, NUP153, VDR, NID2, GOLGB1, SHROOM4, DENND1B, TAT, SLC37A1, TNRC6A, ANLN, GPR31, GABRA1, LCE6A, IRF1, CLK1, BCOR, FOXR1, IL4R, NHLRC2, SREBF1, ZBTB17, ELOA2, MSC, HNRNPA2B1, PCDHB11, C10orf53, SIPA1L3, HYDIN, FMN2, NEURL4, KIF17, TMPRSS13, TSPEAR, ZNF550, WDR27, TLE3, SOX5, NTN5, TXLNA, ANO4, LOXL2, ZZEF1, SAMD9L, FGFR1, XYLT1, VAV3, SENP3, SERPINA11, ADAM9, C10orf120, IL13RA2, PGM2, BSN, STXBP2, SHOC1, NECTIN3, WDR17, PUS1, XAB2, SPINK7, VANGL2, PIK3CG, CCDC183, KCNQ4, OXER1, FBXO3, AKT1, MAGEA6, NOTCH3, EEFSEC, ZNF292, NUTM2G, RB1, DCC, FBXL12, FMNL2, AWAT2, CATSPERG, AHSG, TMPRSS7, COL5A3, PAF1, LTBP3, CYB5R3, ALB, RDH16, BLK, HEATR5B, UGT8, SLITRK3, TGS1, UGT1A3, P2RX5, CENPT, CDH11, VPS18, NBEA, GP9, CXXC1, FAR2, ACOX2, SLC20A2, DRC1, ISCA2, UTRN, ZNF280C, XKR4, DOCK2, MED28, RBMXL2, DYNC2LI1, ACRBP, CACNA1D, GAS2, PPIP5K1, C6, RYR2, HECW1, PCDHGA4, ITPR2, MOS, CLPTM1, SUPT20HL1, AIFM3, BEX5, LRRCC1, PPP3CA, CACNA1A, PLOD2, RSPH6A, DDOST, TAF1, POTEM, ELF1, NUDCD3, PTPRK, KRT15, PRR23B, CDH23, ERMARD, CPLANE1, RGS18, PTPRO, CHUK, PMPCA, NLRP3, TNK2, MPDZ, GUCY2C, FBXO42, ZNF667, STARD13, REG1B, ITIH4, BCAR1, ADRA2C, KASH5, MROH5, SI, ANXA4, ATN1, ST14, MTRR, SETBP1, FCGR3A, PPP6R2, SLC67A2, RPL38, FFAR3, RABGAP1, FAM187B, TMPRSS2, ZNF460, MR1, ASH1L, ITIH1, AXIN1, GRIPAP1, EML3, RNF180, AKAP9, NTRK3, LAMB4, KHDRBS3, ANPEP, PCDH15, HERC1, STRIP2, RPAIN, LILRB3, WHRN, RGS22, SLC7A14, EPS8L2, MAP3K11, MBD5, KHDRBS2, GRIN2B, LRP5, HSF2, ZNF517, GRIK2, MYO15A, ADAMTS13, PALLD, AGAP2, C8A, RNF213, MARS2, MS4A3, TASOR, FILIP1L, PLXNA3, ADARB1, NCOA6, PFKM, DHRS3, SLCO4C1, C2CD4A, INPP5B, ZSCAN21, HJV, ZFAND1, CRISPLD2, NDRG2, PAX3, ARHGAP25, ABCC2, CCDC7, DNAI4, RRP7A, ATXN7L3, AGTPBP1, NEB, DENND3, G2E3, ESRRA, SPATA6, AASS, FMNL1, RAB13, DPY19L2, NCOA1, PRSS58, RBM14, FSIP2, USP45, TBC1D8, LIMD2, MX2, ABCA3, RSPO2, RBPJL, ISYNA1, ANKS1B, BAG3, KCNJ16, RPS4Y1, LIMCH1, RBFOX1, OVCH2, CCDC77, ARHGDIB, IL15, MAB21L2, TRIM2, CALB1, ZNF582, ANAPC2, ZFR2, PRDM1, RALGPS1, ARHGEF10, CDK16, OR1K1, GNPAT, CEP97, BRF2, OR8K3, FGFR3, FAM161B, OPRD1, SOX15, ZNF106, RAG2, MCC, MYO18B, USP9X, ANKRD30A, ZNF273, PCLO, PPFIA2, CORO7-PAM16, POM121C, ZSCAN18, RPL6, TBX22, NUMA1, SLC7A10, CCM2, OR4D10, UBA3, SLC22A25, HLX, CHMP4B, ABCA5, EXOC6, SFXN2, CDH3, IGDCC3, ZSWIM4, GPX2, CITED2, COL9A2, PTPRS, TMEM209, RAD54L, IRF4, BTG4, SMARCA1, INO80D, TEX11, PKN1, HSPA2, JAKMIP3, OCA2, APPL1, NRP1, P2RX1, WASL, SYCP2, DACH2, MUC16, SHKBP1, DHX37, CEMIP, LRRC32, ZMYM2, PCDHGA8, DIAPH2, PDE3A, ZNF99, HDAC5, ACSM2B, NUP62, UGT3A1, PLK1, TET2, DLX2, FBN1, BDP1, SLC25A31, TTN, KCNJ11, FAM167A, SLC17A5, ZNF536, FAM181A, KRTAP21-2, ZNF678, SUFU, PRSS21, KCND2, LCAT, TMEM25, AGBL4, HDAC11, AREL1, KRTAP4-2, CHST5, NEUROG1, PLAT, PRKCE, PI4KA, EIF2B5, ZFHX4, HNRNPF, CSMD3, CARMIL3, LPGAT1, CFI, SVEP1, TNFAIP6, PCDHB3, PRKAG1, CCDC60, BCL6, LRRFIP1, FBLN1, FAN1, MICU3, FCRL1, KPRP, LGALS3, CIMAP1D, SNRNP70, DYNC2H1, TRIO, UNC13A, TEAD1, OR2T5, PTPRN, KCNH8, STX1B, ZC3H6, FAM81B, BUB1, NT5DC3, COL5A2, INPP4A, CELA3B, RPF1, TPRG1, MUC2, PDZRN3, OTOF, TP73, PCDH17, CUL3, NCK2, TUBGCP6, SACK1E, SDCCAG8, TPTE2, VENTX, DNAH9, RAB11FIP1, PAPPA, COL27A1, SMCHD1, ZNF565, CKLF, FLII, CARS2, S1PR4, SKOR1, OR5AN1, IQUB, RAB7A, IGSF9B, TIE1, RFC2, PIGN, CCDC169-SOHLH2, MAP1A, KRTAP1-3, DHX57, TRAM1, S100PBP, CLC, BCAT2, TRIB3, PARD3, NSMAF, ZBTB18, SETD1A, KRT78, IL36B, BLMH, SNX18, COL22A1, KLK7, ICE2, PSG9, JMY, SPTLC3, PRR5-ARHGAP8, SACS, ADGRB1, AFG2A, KDM6A, ZNF300, PHPT1, ARID5A, SLC2A3, DAPK2, GSR, DCLK1, PACRGL, BRPF3, ZC3H4, PRRC2B, WDR6, PDK3, APPL2, DCHS2, TNS1, MAST2, MUC19, TBC1D8B, ATIC, DNMT3L, CYP7B1, LRIG2, CENPN, ANKRD35, AOAH, CADPS, ARAP1, UPK3A, KIF7, DBT, TBX3, DOCK8, ZNF266, NOP2, NRK, MOB2, PDCD6IP, TROAP, NLGN4X, TICAM1, UBR3, CFTR, WIPF1, ZNF516, HAUS2, SEC24A, FANCC, DHX38, SLC25A47, PCDHGC5, TTC17, LINGO4, KCNA5, TKFC, SRCAP, PPP1R12A, CCDC141, GPRASP1, MUC5B, LRRK2, HAL, OR5M10, SPAG5, DNAH5, DOCK5, ACSM2A, CSGALNACT1, ALDH1A3, ICOS, HAUS7, REG3G, WNK3, SCN3A, AP3M2, SNX20, KIAA1755, COL8A1, DHRS1, RGL4, OR5T1, GJD2, IRAK4, LILRA2, FANCA, EML4, RPL10L, KPNB1, MEIOC, FOXK1, CPSF1, ATP8B2, NEFM, CAPN6, ZRANB3, CDHR1, MAN2B1, ZNF716, DYNC1H1, NAV3, TSGA10, TMEM161B, ABCG1, RASGRP2, PTX4, KRR1, STX18, GLI2, BAP1, TNIP3, PCDHA10, CEP68, RBM5, BTN1A1, UNKL, HELZ, LFNG, SLC34A1, TMPRSS9, HCN1, MUC6, OR2C3, DOP1B, HERC4, RAB35, GTF3C1, NOTCH1, PELI1, PSMD7, ZDHHC15, SUN5, GK2, ZMYM5, CCAR1, MRPL42, ARHGAP42, ANKRD13C, FREM3, PSIP1, CCDC88A, OLFML1, RPH3AL, SERTAD2, LRP1, HS2ST1
